Paper: PMC11437779
Gene lists read by software from the paper's tables and supplementary files (Rummagene). Names were converted to human gene symbols, whatever the organism studied; row order is not kept.

Column: 13075_2024_3392_MOESM1_ESM.docx-0-Name
Genes (138): S100A12, PTPN6, PSME2, PSMD1, IL1A, NKIRAS1, RELA, TNIP2, PSMA4, PSMD14, UBC, ALOX5, IKBKB, IL33R, BTRC, IL1R1, PSMD13, PSMB5, PSMC6, FBXW11, TAB2, IL18R1, IL1RN, PSMB2, IL36R, RPS27A, PSMC3, AGER, IL36G, IL1B, PSMB10, RBX1, NFKB2, HMGB1, PSMB4, PSME4, RIPK2, PSMD4, PELI2, PSMB7, NFKBIB, PTPN12, SQSTM1, MAP3K7, PSMD5, MAP3K8, PSMB3, UBE2N, PSMC4, UBE2V1, IRAK3, SEM1, TRAF6, IL1RAP, TAB1, MAP2K1, MAP2K6, PSMD2, IL1R2, MAPK8, PSMA1, PSMD12, PELI3, CUL1, PSMC5, IL38, PSMA6, TAB3, PSMB6, IL18, NFKBIA, IL4, PSMD9, IL1RAPL1, IL36RN, PSMD3, PTPN14, PTPN7, IKBKG, IL37, PELI1, MAP3K3, CASP1, NKIRAS2, PTPN9, IL18RAP, PTPN13, UBB, NOD1, PTPN2, APP, IL36A, PSMD7, PSMA5, PTPN4, PSMA3, IRAK4, SMAD3, NFKB1, SIGIRR, PSMA8, CTSG, IRAK2, STAT3, PSMB1, PTPN18, TOLLIP, SKP1, S100B, IRAK1, PSMA7, PSMA2, PTPN23, TBK1, PSMD11, PSMD10, SAA1, PSMC1, PTPN5, PSMD6, MAP2K4, PSMB8, PSME1, PSMB11, PSMD8, PSMC2, IL33, PSME3, PSMF1, IL36B, IL18BP, NOD2, PTPN20, IL13, CHUK, UBA52, PTPN11, PSMB9

Column: 13075_2024_3392_MOESM1_ESM.docx-0-Ensemble
Genes (139): PSMD4, TRAF6, PSMB4, PSMD2, PELI2, IL1A, PSMD14, PSMA5, PSME4, MAP3K8, PSMA7, IRAK4, PSMD13, PTPN4, IL4, PSMD9, PTPN11, IL18, IL1R2, NKIRAS1, NKIRAS2, IL13, CHUK, RBX1, PSMC4, ALOX5, PSME1, PTPN12, PTPN23, PSMA8, NFKBIB, PSME2, IL36RN, UBC, MAP2K6, SAA1, PSMC1, TAB3, IL36B, MAP2K1, SIGIRR, HMGB1, PSMD5, PTPN13, PTPN14, RIPK2, PSMA2, IL1R1, AGER, S100B, TBK1, SQSTM1, PSMB8, PSMD12, PSMC5, SEM1, PSMD7, SMAD3, PSMD3, PSMD8, PSMA6, PSMB5, IKBKG, RPS27A, NOD1, PSMC3, RAB6C, PSMB9, MYD88, MAP3K7, PTPN6, CTSG, MAP2K4, IL36R, PTPN18, TAB2, PTPN5, IRAK3, PTPN9, PSMA4, SKP1, PSMF1, UBB, PSMA1, PSMA3, STAT3, PELI3, IRAK2, PSMB11, IL36G, PSMD11, IL1RAP, UBE2N, IL33, NFKB1, IL1RN, PSMD1, MAP3K3, PSMB1, PSMD10, PSMD6, IL18BP, TOLLIP, PTPN7, IL1RAPL1, PSMB10, IL36A, IL18RAP, IL33R, PELI1, IL1B, PSMC2, TAB1, APP, IRAK1, IL37, IL18R1, IL38, FBXW11, CASP1, RELA, PSMC6, MAPK8, PSMB2, UBE2V1, NOD2, PSME3, IKBKB, NFKB2, BTRC, TNIP2, PSMB7, NFKBIA, S100A12, PSMB6, UBA52, PSMB3, CUL1, PTPN2

Column: 13075_2024_3392_MOESM1_ESM.docx-1-Name; 13075_2024_3392_MOESM1_ESM.docx-1-Ensemble
Genes (21): CTF1, IL31RA, CNTF, PTPN11, IL6ST, CBL, IL11RA, JAK2, CLCF1, SOCS3, OSMR, OSM, LIF, JAK1, IL6, STAT3, CRLF1, STAT1, LIFR, TYK2, IL6R

Column: 13075_2024_3392_MOESM1_ESM.docx-2-Name
Genes (37): TNFAIP3, IKBKG, ADAM17, UBB, RBCK1, OTUD7B, USP21, MADD, TAB2, SMPD2, CASP8, TAB3, CHUK, TNF, SPPL2A, IKBKB, NSMAF, MAP3K7, RNF31, OTULIN, UBC, TAB1, SMPD3, CYLD, USP2, RPS27A, BAG4, RACK1, CLIP3, BIRC3, SHARPIN, BIRC2, USP4, RIPK1, FADD, TRAF1, SPPL2B

Column: 13075_2024_3392_MOESM1_ESM.docx-2-Ensamble_ID
Genes (43): OTULIN, TRAF2, MADD, NSMAF, UBC, USP2, OTUD7B, CASP8, USP21, TRADD, IKBKG, CYLD, SMPD3, RNF31, RBCK1, FADD, TAB1, TRAF1, UBA52, TNFRSF1A, BAG4, TAB3, CHUK, USP4, IKBKB, TNFAIP3, SMPD2, TNF, SPPL2B, CLIP3, BIRC2, MAP3K7, RIPK1, RACK1, TAX1BP1, TAB2, BIRC3, ADAM17, XIAP, RPS27A, UBB, SHARPIN, SPPL2A

Column: 13075_2024_3392_MOESM1_ESM.docx-3-Name
Genes (54): FRS2, FGFR3, IGF1R, FGF19, PIK3CB, FGFR1, GAB1, PDPK1, HRAS, PIK3CA, FGF4, FGF5, FGF7, FGF6, PIK3R1, THEM4, FGF17, NRAS, KLB, KRAS, IRS2, FLT3LG, IRS1, PDE3B, FGF10, FGF16, PTPN11, FGF1, FGF8, PIK3C3, SOS1, FGF20, FGF22, PIK3R2, FGF3, TRIB3, IGF1, IGF2, GAB2, TLR9, FGF23, IRS4, FGF9, FLT3, GRB2, FGFR4, FGFR2, KL, FGF18, CILP, SHC1, PIK3R4, FGF2, AKT2

Column: 13075_2024_3392_MOESM1_ESM.docx-3-Ensemble
Genes (53): KRAS, FGF6, TLR9, FGF17, TRIB3, FGF20, FGF4, NRAS, IRS4, FGF23, FGF3, KL, FGF1, IGF1R, FGFR1, PTPN11, PDE3B, IGF1, FLT3, GAB1, SOS1, FGFR3, FGF2, PIK3R1, FGF7, GRB2, PIK3C3, IRS1, IGF2, FGF16, KLB, FGFR2, FGF5, FGFR4, FGF8, IRS2, FGF18, PIK3R4, FGF10, AKT2, FLT3LG, FGF22, GAB2, FGF9, CILP, PIK3R2, PIK3CA, THEM4, HRAS, PDPK1, FGF19, SHC1, FRS2
